Paper: PMC11519470
Source: Rummagene, which extracts columns of genes from supplementary tables. Genes are given as human symbols even where the study used another organism, and not in the table's order.

Column: 41467_2024_53624_MOESM1_ESM.pdf-49-CUTA
Genes (8): EIF3C, GBA1, IRF7, ITPK1, MYO19, PARN, PPP2R3B, PRRC2A

Column: 41467_2024_53624_MOESM1_ESM.pdf-49-IRF7
Genes (8): KRT16, MYO19, PAM16, PARN, PCGF2, PRRC2A, PTDSS2, PTPRK

Column: 41467_2024_53624_MOESM1_ESM.pdf-51-Gene
Genes (44): C1QL1, DMKN, EN2, HNRNPA0, JPH3, KCNMA1, KRT10, KRTAP17-1, KRTAP19-1, KRTAP19-2, KRTAP19-3, KRTAP19-4, KRTAP19-5, KRTAP19-6, KRTAP19-7, KRTAP19-8, KRTAP20-1, KRTAP20-2, KRTAP20-3, KRTAP21-1, KRTAP21-2, KRTAP22-1, KRTAP5-1, KRTAP5-10, KRTAP5-11, KRTAP5-2, KRTAP5-4, KRTAP5-5, KRTAP5-6, KRTAP5-7, KRTAP6-1, KRTAP6-2, KRTAP6-3, KRTAP8-1, LCE3D, LSM4, MAFA, MBD2, NRGN, POU3F1, PURB, SOX1, SP8, TPRX1

Column: 41467_2024_53624_MOESM1_ESM.pdf-52-TWIST1
Genes (41): ALYREF, ATP6V0C, BAALC, C1orf122, CACNG8, CAPNS1, COL23A1, CRCT1, DMKN, EXOSC6, FOXF1, FUS, FZD8, GAS1, GLRX5, H2AX, H4C11, H4C12, H4C13, H4C14, H4C15, HOXD11, HRNR, JPH2, KRTAP5-3, KRTAP5-8, KRTAP7-1, LCE1C, LCE3E, LSM4, MAF, MBD2, ONECUT3, POU3F3, POU4F1, RBM38, ROMO1, SOX4, SP8, SPRN, TLX1
